Source: Rummagene, which extracts columns of genes from supplementary tables. Genes are given as human symbols even where the study used another organism, and not in the table's order.

Genes (5): MAFK INPP5J KRT8 PTTG1 ENPP5
Column: BMRI2020-8832739.nxml--Gene
Caption: reduce the number of genes. Finally, 5 genes were used to construct the model (**Table 1**)  The detailed information of five prognostic mRNAs significantly associated with overall survival in patients with LUADKRT8MAFKPTTG1ENPP5INPP5J

Paper: PMC7790577
